Source: Rummagene, which extracts columns of genes from supplementary tables. Genes are given as human symbols even where the study used another organism, and not in the table's order.

Genes (1709): ABHD10 ABHD2 ABL1 ABL2 ABLIM1 ABLIM3 ABRACL ABTB1 ACADM ACAP2 ACOT9 ACSL1 ACSL3 ACTA2 ACTB ACTN1 ACTR1B ACTR2 ACVR2A ADAM15 ADAM8 ADAM9 ADAMTS1 ADAMTS5 ADAP2 ADAR ADD1 ADD3 ADIPOR2 AGAP3 AGO1 AGO3 AGO4 AGPAT3 AHDC1 AHNAK AIF1 AIF1L AIP AKNA AKT1S1 ALAD ALCAM ALOX5AP ALPK1 ALS2CL ALYREF AMOTL2 AMPD2 AMPD3 ANAPC16 ANGPTL1 ANKH ANKRD28 ANKRD44 ANKRD50 ANKRD52 ANKZF1 ANO6 ANO8 ANP32A ANP32E ANTXR1 ANTXR2 AP1M1 AP1S1 AP1S2 AP1S3 AP3S2 AP5Z1 APC APH1A API5 APOC1 APP APPL1 APRT ARAP1 AREL1 ARF3 ARFIP2 ARHGAP1 ARHGAP10 ARHGAP12 ARHGAP18 ARHGAP21 ARHGAP23 ARHGAP27 ARHGAP29 ARHGAP30 ARHGAP31 ARHGEF2 ARHGEF3 ARHGEF6 ARID3B ARL2 ARL2BP ARL3 ARPC1B ARPIN ARRB2 ASAP2 ASCC1 ASPH ATAD2 ATF2 ATG16L1 ATG16L2 ATL3 ATM ATMIN ATP11B ATP11C ATP13A3 ATP1B1 ATP2B1 ATP2B4 ATP2C1 ATP6AP2 ATRN ATXN1 ATXN3 AXL B2M B3GALT6 B3GNT2 B4GALT2 B4GALT7 B4GAT1 BARD1 BASP1 BAX BCAT1 BCL3 BCL7C BCOR BHLHE41 BICD2 BICRAL BIN2 BIRC2 BIVM BLCAP BLNK BLOC1S2 BLOC1S5 BLOC1S6 BLTP1 BMP2 BMP2K BMPR2 BNIP3 BRF1 BRI3BP BST2 BTBD2 BUD13 BUD23 BZW1 C11orf96 C12orf75 C1QA C1QB C1QC C1S C1orf122 C3AR1 C6orf62 CAB39 CALCOCO1 CALD1 CALM2 CALM3 CAMKK2 CAMSAP1 CAMTA1 CAPG CAPN2 CAPZA1 CAPZA2 CARD8 CARMIL1 CARS1 CASK CASP1 CAT CAV1 CAV2 CAVIN1 CBL CBX6 CBX7 CCDC14 CCDC25 CCDC50 CCDC71L CCDC80 CCDC82 CCDC88A CCDC92 CCL2 CCN1 CCN2 CCND1 CCND2 CCND3 CCNG2 CCNY CCNYL1 CCP110 CCPG1 CCR1 CCT3 CCT7 CD151 CD163 CD2AP CD37 CD44 CD58 CD68 CD74 CD81 CD82 CD84 CD9 CD99 CDC25B CDC27 CDC42BPA CDC42EP1 CDC42EP3 CDC42SE2 CDH11 CDK14 CDK4 CDK5RAP2 CDK6 CDKN1C CDV3 CEBPZ CELF2 CENPF CEP135 CEP170B CEP192 CEP290 CEP78 CERCAM CERS5 CERS6 CFAP410 CFD CFL2 CFLAR CGNL1 CHD1L CHLSN CHMP7 CHST12 CIC CINP CITED2 CKLF CLASP1 CLMP CLPP CMIP CMKLR1 CMPK1 CMTM3 CMTM6 CNIH1 CNN2 CNOT8 CNPY3 CNTRL COA8 COG4 COL17A1 COL1A1 COL1A2 COL27A1 COL3A1 COL4A1 COL4A2 COL5A1 COL5A2 COL6A1 COL6A2 COL6A3 COL7A1 COPRS COPS8 COQ2 CPEB2 CPED1 CPLANE1 CPOX CPQ CPSF1 CPT1A CREB1 CREB3L1 CRELD1 CRISPLD2 CROT CRTAP CRY2 CRYBG3 CS CSAD CSGALNACT2 CSNK1D CSNK1E CSNK1G3 CST3 CST6 CSTB CTDP1 CTHRC1 CTNNBIP1 CTSB CTSC CTSS CTSZ CUEDC2 CUL4B CUL9 CXCR4 CYB5B CYB5R3 CYBB CYBC1 CYBRD1 CYFIP1 CYFIP2 CYLD CYP1B1 CYRIB CYTH1 CYTH4 DALRD3 DAP DAPP1 DCAF10 DCAF6 DCAF7 DCBLD1 DCBLD2 DCN DCTD DCUN1D3 DDAH2 DDHD1 DDHD2 DDIT4 DDX10 DDX18 DDX42 DDX5 DDX60L DENND4A DENND4C DENND5A DESI1 DFFA DGKD DGKH DHTKD1 DHX57 DIMT1 DIP2C DIPK2A DIS3L DIXDC1 DMD DMTF1 DMXL1 DMXL2 DNAAF10 DNAJA4 DNAJB4 DNAJB6 DNAJC10 DNAJC15 DNASE2 DNMBP DPP4 DPP7 DPYSL2 DR1 DRAM1 DRAP1 DSC3 DSG2 DST DSTYK DTX3L DUSP14 DUSP22 DUSP5 DUSP6 DVL1 DYNC2I1 DZIP3 E2F3 ECE1 ECHDC2 EDN1 EEF2K EEIG1 EFHD2 EFNB1 EFNB2 EGLN1 EGR1 EHBP1 EHBP1L1 EHD4 EIF2AK2 EIF2AK4 EIF3D EIF4EBP2 EIF4G3 ELAVL1 ELF4 ELK3 ELK4 ELMO3 ELOVL1 ELOVL2 ELP5 EMB EMP1 ENAH ENDOD1 ENGASE ENPP1 EPB41L1 EPB41L4A EPHA2 EPN2 EPS15L1 EPS8 EPSTI1 ERGIC1 ERGIC3 ERO1A ESF1 ESYT1 ETHE1 ETS1 ETS2 ETV6 EVI2B EVL EXOC4 EXOSC6 EXOSC7 EXT1 EYA3 EZH2 F3 FAABTP FAAP20 FADS1 FADS2 FADS3 FAHD1 FAM111A FAM114A1 FAM117B FAM174A FAM177A1 FAM217B FAM222B FAM234A FAM3C FAM53C FAM76A FAM89B FAM8A1 FAR1 FARP1 FAT1 FBLN2 FBLN5 FBN1 FBXL5 FBXO32 FCER1G FCGR2A FCGR3A FCGR3B FCGRT FCHSD1 FCHSD2 FDPS FEM1B FER FERMT1 FERMT2 FERMT3 FGL2 FHOD1 FILIP1L FKBP14 FKBP1A FKBP5 FLNA FLNB FLOT1 FNBP1 FNBP1L FNIP2 FOLR2 FOS FOSB FOSL2 FOXC1 FOXJ2 FOXK1 FOXN3 FOXO1 FOXP1 FPR1 FRA10AC1 FRMD4A FRYL FSCN1 FST FTH1 FTL FUBP1 FUS FYB1 FYN G3BP1 GADD45A GADD45B GALNT15 GALNT7 GAS6 GAS7 GASK1B GBP1 GBP2 GCA GCN1 GET3 GFOD1 GIMAP4 GIT2 GJA1 GK5 GLB1 GLIS3 GLMP GLS GMFG GMPS GNA12 GNA13 GNAI2 GNB1 GNB4 GNL1 GNPNAT1 GNPTAB GOLIM4 GOLM2 GOT2 GPAT4 GPATCH11 GPATCH2L GPATCH4 GPBP1L1 GPC1 GPC4 GPCPD1 GPI GPN2 GPR155 GPR180 GPR87 GPX8 GRB2 GSAP GSR GTF2H3 GTF3C4 GTPBP1 GTPBP2 GUCD1 H2AZ2 H6PD HACD2 HAUS2 HAUS3 HAX1 HCFC1R1 HCK HCLS1 HCST HDAC7 HEATR3 HEATR6 HECA HEG1 HELZ HERC2 HERC4 HIF1A HIF3A HIGD2A HIP1 HIPK1 HIPK2 HIVEP1 HLA-A HLA-B HLA-DPA1 HLA-DPB1 HLA-DRA HLA-DRB1 HLA-E HMG20A HMGA1 HMGB1 HMGB2 HMGN3 HMOX1 HNMT HNRNPA1 HNRNPU HOMER1 HOMER3 HPS4 HPS5 HS2ST1 HS6ST1 HSD17B11 HSD17B12 HSF1 HSPH1 IAH1 IBTK ICE2 ID2 ID4 IDS IER3 IFI16 IFI27 IFIT2 IFIT3 IFITM2 IFITM3 IFNAR1 IFNAR2 IFNGR2 IFT38 IFT54 IGF1R IGFBP3 IGFBP4 IGFBP7 IGSF6 IKBIP IL10RB IL13RA1 IL17RA IL1R2 IL33R IL4R IL6R IL6ST ILK ILKAP INAFM2 INF2 INIP INO80E INPP5A INPP5D INTS13 IPMK IRAK1 IREB2 IRF1 IRF2 IRX2 ISG15 ISG20L2 ISY1 ITFG2 ITGA1 ITGA6 ITGB1 ITGB1BP1 ITGB2 ITGB6 ITPR1 ITPR2 ITPRIPL2 ITSN1 ITSN2 JADE1 JAK1 JAK2 JARID2 JMJD1C JOSD1 JPT2 JUN JUNB KANK2 KCNK1 KCTD12 KCTD2 KCTD20 KDM2B KDM3B KDM6B KIAA0040 KIAA0930 KIAA1217 KIF13A KIF1B KIFAP3 KIFBP KLF11 KLF13 KLF2 KLF6 KLF7 KLF8 KLHDC2 KLHDC3 KLHL2 KLHL21 KLHL27 KLHL36 KMT2A KMT2E KMT5C KRAS KSR1 L1TD1 LACC1 LACTB LAIR1 LAMA3 LAMC2 LAMTOR5 LANCL1 LAP3 LAPTM5 LARS1 LASP1 LBH LBR LCP2 LDHA LDLR LEPR LGALS1 LGALS3 LGALS3BP LGALS9 LGALSL LHFPL2 LIMS1 LIMS2 LLGL2 LLPH LMCD1 LMF2 LMNB1 LMO7 LNPK LONP2 LOXL1 LOXL2 LPAR6 LPCAT1 LPGAT1 LPP LRP1 LRRC32 LRRC57 LRRFIP1 LRRK1 LSM5 LSM8 LST1 LTA4H LTBP2 LTO1 LUM LUZP1 LY6E LYPLA2 LYRM7 LYVE1 MACF1 MAF MAFB MAK16 MAL2 MALT1 MAML1 MAN1A1 MANBA MAP1B MAP2K1 MAP3K1 MAP3K20 MAP3K3 MAP3K5 MAP4 MAP4K4 MAP4K5 MAP7D1 MAPK1 MAPK14 MAPK3 MAPKAPK2 MAPKAPK5 MAPRE2 MARCHF1 MARCHF2 MARCHF6 MARK3 MATN2 MAVS MAX MBNL1 MBNL2 MCAM MCL1 MCTP2 MDFIC MDK MDN1 ME2 MED14 MED21 MED23 MED25 MED4 MEF2A MEF2C MEIS2 MERTK METAP1 METTL13 METTL14 METTL26 METTL5 METTL8 MFGE8 MGAT3 MGP MIA2 MICOS10 MIDEAS MIER1 MIIP MIMS1 MIS18BP1 MKLN1 MKNK1 MKNK2 MLXIP MME MNDA MON1B MORF4L2 MPC1 MPDZ MPG MPHOSPH6 MPHOSPH8 MPHOSPH9 MPRIP MPZL1 MR1 MRC1 MRE11 MRM2 MRPL16 MRPS26 MRPS27 MRPS5 MRTO4 MS4A6A MS4A7 MSH2 MSI2 MSL1 MSL3 MSN MSR1 MT2A MTCL2 MTDH MTHFD2 MTHFR MTMR2 MTR MVP MXD4 MYADM MYC MYCL MYD88 MYH11 MYH9 MYL9 MYO10 MYO9B MYOF MZT2B N4BP2L1 NAA16 NAMPT NAP1L1 NAPEPLD NATD1 NAV1 NAV2 NBN NCF2 NCKAP1L NCLN NCOA1 NCOA7 NCOR2 NDC1 NDN NDST1 NDUFC1 NEDD1 NEDD9 NEK1 NEK6 NEK9 NELFB NEXN NFATC2 NFATC4 NFE2L1 NFIA NFIC NFKB2 NFKBIA NFKBIZ NIBAN1 NIFK NIPAL3 NIPSNAP1 NME1 NME4 NMI NMT2 NNMT NOAZFP NOC2L NONO NOP16 NOTCH1 NPC2 NPEPPS NPHP3 NPL NPTN NR3C1 NR4A1 NRP2 NSD2 NTAN1 NUDT4 NUMA1 NUMB NUP62 NUP93 NUSAP1 OAT OAZ2 ODF2 ODF2L OGFR OPTN ORAI3 OS9 OSBPL10 OSBPL3 OSBPL8 OSBPL9 OSGEP OST4 OXA1L OXSR1 P3H1 P3H4 P4HA1 P4HA2 PABPC1 PABPC1L PACS1 PACS2 PAG1 PAK4 PALLD PANK2 PAPOLG PAPSS1 PAPSS2 PARP14 PARP9 PARVA PBX1 PCED1A PCNX1 PCNX4 PCYOX1 PCYT1A PDE4D PDE7A PDGFA PDGFRA PDIA5 PDLIM1 PDLIM3 PDLIM7 PDP1 PDZD8 PEBP1 PER1 PES1 PFN1 PGM3 PGPEP1 PHACTR4 PHAX PHB2 PHC2 PHF10 PHF11 PHF14 PHF20 PHF21A PHF6 PHKB PHYH PHYKPL PI4KB PIAS1 PIEZO1 PIGM PIK3C3 PIK3CA PIK3IP1 PIK3R1 PIP4K2B PIP5K1C PJA2 PKD1 PKN2 PLA2G15 PLA2G2A PLAUR PLCD3 PLEC PLEK PLEKHA2 PLEKHH3 PLEKHJ1 PLEKHM1 PLEKHO1 PLOD1 PLOD2 PLP2 PLPBP PLPP1 PLS3 PLSCR1 PLTP PLXDC2 PLXNA2 PLXNB2 PLXNC1 PLXND1 PML PMP22 PNKD PNMA1 PNPT1 PNRC1 POFUT1 POFUT4 POLA1 POLK POLM POLR2A POLR2D POLR2E POLR2J POLR2L POU2F2 PPARA PPDPF PPFIBP1 PPIC PPIE PPP1R12B PPP1R15A PPP1R18 PPP1R9A PPP2R5A PPP2R5C PPP2R5D PPP3CA PPP5C PPTC7 PRAG1 PRCP PRELID1 PREPL PREX1 PRKAB2 PRKACA PRKACB PRKAR2A PRKCB PRKCD PRKD3 PRKX PRPF38A PRPSAP1 PRRC2A PRSS22 PRSS23 PSIP1 PSME4 PSMG4 PSTPIP2 PTAFR PTBP3 PTK2B PTK7 PTMS PTP4A2 PTPN14 PTPN18 PTPRA PTPRC PTPRE PTTG1 PUM3 PUS7L PVR PWWP2A PWWP3A PXDN PXK PXN PYGL QARS1 QDPR QSER1 RAB10 RAB11FIP4 RAB12 RAB22A RAB23 RAB27A RAB29 RAB31 RAB6A RAB8B RABL2B RAC1 RAC2 RAD23A RALA RALGDS RAP1A RAP1B RAP2B RARA RASSF3 RB1 RBBP5 RBFOX2 RBL2 RBM28 RBM3 RBPJ RBPMS RBSN RCAN1 RECK RECQL REL RELA RERE RESF1 RETREG1 REV3L RFFL RFLNB RFNG RGL1 RGS2 RHOC RHOQ RHOU RIC8A RIGI RILPL1 RILPL2 RIOK3 RIPK1 RMDN1 RNASE1 RNASEH2B RNASET2 RND3 RNF126 RNF130 RNF144B RNF149 RNF168 RNF187 RNF19A RNF24 RNF41 RNPEPL1 ROCK1 ROCK2 RPF2 RPGR RPL32 RPL36A RPL39 RPRD1B RPRD2 RPS27L RPS6KA3 RPS6KA4 RPUSD4 RRAS RREB1 RRP15 RRP1B RRP8 RSBN1L RSL1D1 RSPH3 RTCA RTL8C RTRAF RUFY3 RUSC1 S100A10 S100A11 S100A12 S100A13 S100A16 S100A4 S100PBP S1PR2 SAMD1 SAMD4A SAMHD1 SAMSN1 SAMTOR SAP30L SBF1 SBF2 SBNO2 SCAMP1 SCARA3 SCD SDC2 SDC4 SDCCAG8 SDHAF2 SEC14L1 SEC22C SELENOM SELENOW SELL SEMA4D SENP3 SENP7 SEPTIN7 SEPTIN8 SEPTIN9 SERPINH1 SESTD1 SETD2 SETX SF3B3 SFT2D2 SGK1 SGK3 SGSM2 SH2B1 SH2D3A SH3BGRL SH3BGRL3 SH3D19 SH3GL1 SH3GLB1 SH3RF1 SHC1 SHISA5 SHOC2 SHPRH SHROOM3 SHTN1 SIGIRR SIK2 SIRPA SKAP2 SKI SLA SLC10A7 SLC11A1 SLC12A2 SLC12A6 SLC15A4 SLC16A10 SLC1A5 SLC22A3 SLC24A1 SLC25A24 SLC29A1 SLC2A3 SLC2A4RG SLC35A3 SLC35B2 SLC35B4 SLC35C1 SLC35D1 SLC35E3 SLC37A3 SLC39A10 SLC39A14 SLC5A3 SLC66A2 SLC66A3 SLC75A1 SLC7A6 SLC7A7 SLC8A1 SLF2 SLIT2 SLMAP SMAD3 SMAP2 SMARCA2 SMC2 SMC4 SMC6 SMCR8 SMG6 SMIM10L1 SMIM14 SMIM29 SMIM3 SMURF2 SNAPC1 SNF8 SNRPA SNTB2 SNUPN SNX1 SNX14 SNX5 SOAT1 SOCS1 SOCS3 SOD3 SORBS2 SORL1 SOX13 SP100 SP110 SPAG9 SPARC SPATS2L SPIN4 SPP1 SPRED1 SPRING1 SPRY2 SPTAN1 SPTBN1 SPTLC2 SQLE SRFBP1 SRGAP1 SRGN SRM SRPX SRSF8 SS18L2 SSBP3 SSH1 SSH2 SSPN ST3GAL2 ST8SIA4 STAB1 STARD3NL STAT2 STAT3 STAT6 STC2 STK11 STK17B STK25 STK35 STK38L STX4 STX6 STXBP5 STYX SUCLG2 SUGP2 SUGT1 SUN1 SUSD6 SVIL SVIP SYK SYNE1 SYNE3 SYNPO2 SYTL2 TAB2 TACC3 TACSTD2 TADA2A TAF6 TAFAZZIN TAGLN TAGLN2 TAMM41 TAP1 TARS2 TASOR TASOR2 TATDN2 TBC1D13 TBC1D14 TBC1D22B TCAF2 TCEA2 TCEAL1 TCEAL4 TCF20 TCF3 TCIM TEAD1 TECPR2 TES TET2 TET3 TFCP2 TFDP1 TFE3 TGFBI TGFBR2 TGIF1 THBS1 THBS3 THOC5 THRB TIAM1 TIMM9 TIMP1 TLE4 TLK2 TLN1 TLNRD1 TLR4 TM4SF1 TM7SF3 TMA7 TMA7B TMC6 TMCC1 TMED2 TMED8 TMEM120A TMEM127 TMEM129 TMEM165 TMEM176B TMEM192 TMEM205 TMEM219 TMEM222 TMEM245 TMEM250 TMEM45A TMEM50B TMEM51 TMEM63A TMEM9 TMOD3 TMPO TMT1A TMTC2 TMX3 TNFAIP2 TNFAIP3 TNFRSF1A TNFRSF1B TNFRSF21 TNFSF13B TNIP1 TNPO3 TNRC6B TNS1 TOM1L2 TOMM20 TP53BP2 TP53I11 TP53I3 TPD52L2 TPGS2 TPM4 TPRG1L TRABD TRAF7 TRAPPC2L TRIB1 TRIM14 TRIM29 TRIM35 TRIO TRIQK TRMT10B TRUB2 TSC22D3 TSC22D4 TSKU TSLIG1 TSN TSPAN14 TSPAN6 TSPO TTC19 TTC3 TTC7A TTF2 TTL TTPAL TTYH3 TUBA1A TUBA1C TUBB TUBB2A TUBB6 TUBGCP2 TUBGCP3 TWF2 TXNIP TYK2 TYMP TYROBP TYW3 UACA UBALD2 UBAP2L UBE2D1 UBE2E1 UBE2E2 UBE2H UBE2L6 UBL3 UBP1 UBR2 UBTD2 UBXN2A UBXN2B UGCG UGDH UGP2 UIMC1 ULK3 UNC119 UNG URB1 USP10 USP12 USP22 USP24 UTP20 UTP23 UTRN VARS2 VASN VASP VAT1 VCAM1 VCAN VCL VEGFA VIM VKORC1 VLDLR VMP1 VPS13A VPS13B VPS28 VPS37C VPS41 VRK1 VRK2 VSIG10 VSIG4 WARS1 WAS WASHC4 WBP1L WDR1 WDR3 WDR44 WDR46 WDR73 WDR74 WDR75 WDTC1 WIPF1 WIPI2 WIZ WNT2 WNT5A WSB2 WWC2 XAF1 XIAP XPOT XRCC1 XYLT1 YAP1 YARS1 YEATS2 YPEL2 YPEL3 YWHAH YWHAQ ZBED11 ZBTB20 ZBTB33 ZBTB4 ZC3H7B ZC3HAV1 ZCCHC24 ZCCHC7 ZDHHC3 ZDHHC9 ZEB2 ZFHX3 ZFP36 ZFP36L1 ZFP36L2 ZFTA ZMAT3 ZMIZ1 ZMIZ2 ZMYM2 ZMYND8 ZNF100 ZNF101 ZNF121 ZNF185 ZNF267 ZNF276 ZNF37A ZNF384 ZNF395 ZNF428 ZNF430 ZNF431 ZNF44 ZNF462 ZNF486 ZNF557 ZNF581 ZNF592 ZNF626 ZNF639 ZNF704 ZNF770 ZNF827 ZPR1 ZRSR2 ZSWIM6 ZYG11B ZYX
Column: 13148_2021_1153_MOESM8_ESM.xlsx-Table_S5-Table_S5_Co-expressed_genes_in_the_turquoise_WGCNA_module_and_association_with_cg22363520
Caption: pre-processing, as described in Additional file 13, variance-stabilizing transformation to the raw counts of **8**  Additional file 8: Table S5. Co-expressed genes in the turquoise WGCNA module and association with cg22363520

Genes (1704): ABHD10 ABHD2 ABL1 ABL2 ABLIM1 ABLIM3 ABRACL ABTB1 ACADM ACAP2 ACOT9 ACSL1 ACSL3 ACTA2 ACTB ACTN1 ACTR1B ACTR2 ACVR2A ADAM15 ADAM8 ADAM9 ADAMTS1 ADAMTS5 ADAP2 ADAR ADD1 ADD3 ADIPOR2 AGAP3 AGO1 AGO3 AGO4 AGPAT3 AHDC1 AHNAK AIF1 AIF1L AIP AKNA AKT1S1 ALAD ALCAM ALOX5AP ALPK1 ALS2CL ALYREF AMOTL2 AMPD2 AMPD3 ANAPC16 ANGPTL1 ANKH ANKRD28 ANKRD44 ANKRD50 ANKRD52 ANKZF1 ANO6 ANO8 ANP32A ANP32E ANTXR1 ANTXR2 AP1M1 AP1S1 AP1S2 AP1S3 AP3S2 AP5Z1 APC APH1A API5 APOC1 APP APPL1 APRT ARAP1 AREL1 ARF3 ARFIP2 ARHGAP1 ARHGAP10 ARHGAP12 ARHGAP18 ARHGAP21 ARHGAP23 ARHGAP27 ARHGAP29 ARHGAP30 ARHGAP31 ARHGEF2 ARHGEF3 ARHGEF6 ARID3B ARL2 ARL2BP ARL3 ARPC1B ARPIN ARRB2 ASAP2 ASCC1 ASPH ATAD2 ATF2 ATG16L1 ATG16L2 ATL3 ATM ATMIN ATP11B ATP11C ATP13A3 ATP1B1 ATP2B1 ATP2B4 ATP2C1 ATP6AP2 ATRN ATXN1 ATXN3 AXL B2M B3GALT6 B3GNT2 B4GALT2 B4GALT7 B4GAT1 BARD1 BASP1 BAX BCAT1 BCL3 BCL7C BCOR BHLHE41 BICD2 BICRAL BIN2 BIRC2 BIVM BLCAP BLNK BLOC1S2 BLOC1S5 BLOC1S6 BLTP1 BMP2 BMP2K BMPR2 BNIP3 BRF1 BRI3BP BST2 BTBD2 BUD13 BUD23 BZW1 C11orf96 C12orf75 C1QA C1QB C1QC C1S C1orf122 C3AR1 C6orf62 CAB39 CALCOCO1 CALD1 CALM2 CALM3 CAMKK2 CAMSAP1 CAMTA1 CAPG CAPN2 CAPZA1 CAPZA2 CARD8 CARMIL1 CARS1 CASK CASP1 CAT CAV1 CAV2 CAVIN1 CBL CBX6 CBX7 CCDC14 CCDC25 CCDC50 CCDC71L CCDC80 CCDC82 CCDC88A CCDC92 CCL2 CCN1 CCN2 CCND1 CCND2 CCND3 CCNG2 CCNY CCNYL1 CCP110 CCPG1 CCR1 CCT3 CCT7 CD151 CD163 CD2AP CD37 CD44 CD58 CD68 CD74 CD81 CD82 CD84 CD9 CD99 CDC25B CDC27 CDC42BPA CDC42EP1 CDC42EP3 CDC42SE2 CDH11 CDK14 CDK4 CDK5RAP2 CDK6 CDKN1C CDV3 CEBPZ CELF2 CENPF CEP135 CEP170B CEP192 CEP290 CEP78 CERCAM CERS5 CERS6 CFAP410 CFD CFL2 CFLAR CGNL1 CHD1L CHLSN CHMP7 CHST12 CIC CINP CITED2 CKLF CLASP1 CLMP CLPP CMIP CMKLR1 CMPK1 CMTM3 CMTM6 CNIH1 CNN2 CNOT8 CNPY3 CNTRL COA8 COG4 COL17A1 COL1A1 COL1A2 COL27A1 COL3A1 COL4A1 COL4A2 COL5A1 COL5A2 COL6A1 COL6A2 COL6A3 COL7A1 COPRS COPS8 COQ2 CPEB2 CPED1 CPLANE1 CPOX CPQ CPSF1 CPT1A CREB1 CREB3L1 CRELD1 CRISPLD2 CROT CRTAP CRY2 CRYBG3 CS CSAD CSGALNACT2 CSNK1D CSNK1E CSNK1G3 CST3 CST6 CSTB CTDP1 CTHRC1 CTNNBIP1 CTSB CTSC CTSS CTSZ CUEDC2 CUL4B CUL9 CXCR4 CYB5B CYB5R3 CYBB CYBC1 CYBRD1 CYFIP1 CYFIP2 CYLD CYP1B1 CYRIB CYTH1 CYTH4 DALRD3 DAP DAPP1 DCAF10 DCAF6 DCAF7 DCBLD1 DCBLD2 DCN DCTD DCUN1D3 DDAH2 DDHD1 DDHD2 DDIT4 DDX10 DDX18 DDX42 DDX5 DDX60L DENND4A DENND4C DENND5A DESI1 DFFA DGKD DGKH DHTKD1 DHX57 DIMT1 DIP2C DIPK2A DIS3L DIXDC1 DMD DMTF1 DMXL1 DMXL2 DNAAF10 DNAJA4 DNAJB4 DNAJB6 DNAJC10 DNAJC15 DNASE2 DNMBP DPP4 DPP7 DPYSL2 DR1 DRAM1 DRAP1 DSC3 DSG2 DST DSTYK DTX3L DUSP14 DUSP22 DUSP5 DUSP6 DVL1 DYNC2I1 DZIP3 E2F3 ECE1 ECHDC2 EDN1 EEF2K EEIG1 EFHD2 EFNB1 EFNB2 EGLN1 EGR1 EHBP1 EHBP1L1 EHD4 EIF2AK2 EIF2AK4 EIF3D EIF4EBP2 EIF4G3 ELAVL1 ELF4 ELK3 ELK4 ELMO3 ELOVL1 ELOVL2 ELP5 EMB EMP1 ENAH ENDOD1 ENGASE ENPP1 EPB41L1 EPB41L4A EPHA2 EPN2 EPS15L1 EPS8 EPSTI1 ERGIC1 ERGIC3 ERO1A ESF1 ESYT1 ETHE1 ETS1 ETS2 ETV6 EVI2B EVL EXOC4 EXOSC6 EXOSC7 EXT1 EYA3 EZH2 F3 FAABTP FAAP20 FADS1 FADS2 FADS3 FAHD1 FAM111A FAM114A1 FAM117B FAM174A FAM177A1 FAM217B FAM222B FAM234A FAM3C FAM53C FAM76A FAM89B FAM8A1 FAR1 FARP1 FAT1 FBLN2 FBLN5 FBN1 FBXL5 FBXO32 FCER1G FCGR2A FCGR3A FCGR3B FCGRT FCHSD1 FCHSD2 FDPS FEM1B FER FERMT1 FERMT2 FERMT3 FGL2 FHOD1 FILIP1L FKBP14 FKBP1A FKBP5 FLNA FLNB FLOT1 FNBP1 FNBP1L FNIP2 FOLR2 FOS FOSB FOSL2 FOXC1 FOXJ2 FOXK1 FOXN3 FOXO1 FOXP1 FPR1 FRA10AC1 FRMD4A FRYL FSCN1 FST FTH1 FTL FUBP1 FUS FYB1 FYN G3BP1 GADD45A GADD45B GALNT15 GALNT7 GAS6 GAS7 GASK1B GBP1 GBP2 GCA GCN1 GET3 GFOD1 GIMAP4 GIT2 GJA1 GK5 GLB1 GLIS3 GLMP GLS GMFG GMPS GNA12 GNA13 GNAI2 GNB1 GNB4 GNL1 GNPNAT1 GNPTAB GOLIM4 GOLM2 GOT2 GPAT4 GPATCH11 GPATCH2L GPATCH4 GPBP1L1 GPC1 GPC4 GPCPD1 GPI GPN2 GPR155 GPR180 GPR87 GPX8 GRB2 GSAP GSR GTF2H3 GTF3C4 GTPBP1 GTPBP2 GUCD1 H2AZ2 H6PD HACD2 HAUS2 HAUS3 HAX1 HCFC1R1 HCK HCLS1 HCST HDAC7 HEATR3 HEATR6 HECA HEG1 HELZ HERC2 HERC4 HIF1A HIF3A HIGD2A HIP1 HIPK1 HIPK2 HIVEP1 HLA-A HLA-B HLA-DPA1 HLA-DPB1 HLA-DRA HLA-DRB1 HLA-E HMG20A HMGA1 HMGB1 HMGB2 HMGN3 HMOX1 HNMT HNRNPA1 HNRNPU HOMER1 HOMER3 HPS4 HPS5 HS2ST1 HS6ST1 HSD17B11 HSD17B12 HSF1 HSPH1 IAH1 IBTK ICE2 ID2 ID4 IDS IER3 IFI16 IFI27 IFIT2 IFIT3 IFITM2 IFITM3 IFNAR1 IFNAR2 IFNGR2 IFT38 IFT54 IGF1R IGFBP3 IGFBP4 IGFBP7 IGSF6 IKBIP IL10RB IL13RA1 IL17RA IL1R2 IL33R IL4R IL6R IL6ST ILK ILKAP INAFM2 INF2 INIP INO80E INPP5A INPP5D INTS13 IPMK IRAK1 IREB2 IRF1 IRF2 IRX2 ISG15 ISG20L2 ISY1 ITFG2 ITGA1 ITGA6 ITGB1 ITGB1BP1 ITGB2 ITGB6 ITPR1 ITPR2 ITPRIPL2 ITSN1 ITSN2 JADE1 JAK1 JAK2 JARID2 JMJD1C JOSD1 JPT2 JUN JUNB KANK2 KCNK1 KCTD12 KCTD2 KCTD20 KDM2B KDM3B KDM6B KIAA0040 KIAA0930 KIAA1217 KIF13A KIF1B KIFAP3 KIFBP KLF11 KLF13 KLF2 KLF6 KLF7 KLF8 KLHDC2 KLHDC3 KLHL2 KLHL21 KLHL27 KLHL36 KMT2A KMT2E KMT5C KRAS KSR1 L1TD1 LACC1 LACTB LAIR1 LAMA3 LAMC2 LAMTOR5 LANCL1 LAP3 LAPTM5 LARS1 LASP1 LBH LBR LCP2 LDHA LDLR LEPR LGALS1 LGALS3 LGALS3BP LGALS9 LGALSL LHFPL2 LIMS1 LIMS2 LLGL2 LLPH LMCD1 LMF2 LMNB1 LMO7 LNPK LONP2 LOXL1 LOXL2 LPAR6 LPCAT1 LPGAT1 LPP LRP1 LRRC32 LRRC57 LRRFIP1 LRRK1 LSM5 LSM8 LST1 LTA4H LTBP2 LTO1 LUM LUZP1 LY6E LYPLA2 LYRM7 LYVE1 MACF1 MAF MAFB MAK16 MAL2 MALT1 MAML1 MAN1A1 MANBA MAP1B MAP2K1 MAP3K1 MAP3K20 MAP3K3 MAP3K5 MAP4 MAP4K4 MAP4K5 MAP7D1 MAPK1 MAPK14 MAPK3 MAPKAPK2 MAPKAPK5 MAPRE2 MARCHF1 MARCHF2 MARCHF6 MARK3 MATN2 MAVS MAX MBNL1 MBNL2 MCAM MCL1 MCTP2 MDFIC MDK MDN1 ME2 MED14 MED21 MED23 MED25 MED4 MEF2A MEF2C MEIS2 MERTK METAP1 METTL13 METTL14 METTL26 METTL5 METTL8 MFGE8 MGAT3 MGP MIA2 MICOS10 MIDEAS MIER1 MIIP MIMS1 MIS18BP1 MKLN1 MKNK1 MKNK2 MLXIP MME MNDA MON1B MORF4L2 MPC1 MPDZ MPG MPHOSPH6 MPHOSPH8 MPHOSPH9 MPRIP MPZL1 MR1 MRC1 MRE11 MRM2 MRPL16 MRPS26 MRPS27 MRPS5 MRTO4 MS4A6A MS4A7 MSH2 MSI2 MSL1 MSL3 MSN MSR1 MT-ND6 MT2A MTCL2 MTDH MTHFD2 MTHFR MTMR2 MTR MVP MXD4 MYADM MYC MYCL MYD88 MYH11 MYH9 MYL9 MYO10 MYO9B MYOF MZT2B N4BP2L1 NAA16 NAMPT NAP1L1 NAPEPLD NATD1 NAV1 NAV2 NBN NCF2 NCKAP1L NCLN NCOA1 NCOA7 NCOR2 NDC1 NDN NDST1 NDUFC1 NEDD1 NEDD9 NEK1 NEK6 NEK9 NELFB NEXN NFATC2 NFATC4 NFE2L1 NFIA NFIC NFKB2 NFKBIA NFKBIZ NIBAN1 NIFK NIPAL3 NIPSNAP1 NME1 NME4 NMI NMT2 NNMT NOAZFP NOC2L NONO NOP16 NOTCH1 NPC2 NPEPPS NPHP3 NPL NPTN NR3C1 NR4A1 NRP2 NSD2 NTAN1 NUDT4 NUMA1 NUMB NUP62 NUP93 NUSAP1 OAT OAZ2 ODF2 ODF2L OGFR OPTN ORAI3 OS9 OSBPL10 OSBPL3 OSBPL8 OSBPL9 OSGEP OST4 OXA1L OXSR1 P3H1 P3H4 P4HA1 P4HA2 PABPC1 PABPC1L PACS1 PACS2 PAG1 PAK4 PALLD PANK2 PAPOLG PAPSS1 PAPSS2 PARP14 PARP9 PARVA PBX1 PCED1A PCNX1 PCNX4 PCYOX1 PCYT1A PDE4D PDE7A PDGFA PDGFRA PDIA5 PDLIM1 PDLIM3 PDLIM7 PDP1 PDZD8 PEBP1 PER1 PES1 PFN1 PGM3 PGPEP1 PHACTR4 PHAX PHB2 PHC2 PHF10 PHF11 PHF14 PHF20 PHF21A PHF6 PHKB PHYH PHYKPL PI4KB PIAS1 PIEZO1 PIGM PIK3C3 PIK3CA PIK3IP1 PIK3R1 PIP4K2B PIP5K1C PJA2 PKD1 PKN2 PLA2G15 PLA2G2A PLAUR PLCD3 PLEC PLEK PLEKHA2 PLEKHH3 PLEKHJ1 PLEKHM1 PLEKHO1 PLOD1 PLOD2 PLP2 PLPBP PLPP1 PLS3 PLSCR1 PLTP PLXDC2 PLXNA2 PLXNB2 PLXNC1 PLXND1 PML PMP22 PNKD PNMA1 PNPT1 PNRC1 POFUT1 POFUT4 POLA1 POLK POLM POLR2A POLR2D POLR2E POLR2J POLR2L POU2F2 PPARA PPDPF PPFIBP1 PPIC PPIE PPP1R12B PPP1R15A PPP1R18 PPP1R9A PPP2R5A PPP2R5C PPP2R5D PPP3CA PPP5C PPTC7 PRAG1 PRCP PRELID1 PREPL PREX1 PRKAB2 PRKACA PRKACB PRKAR2A PRKCB PRKCD PRKD3 PRKX PRPF38A PRPSAP1 PRRC2A PRSS22 PRSS23 PSIP1 PSME4 PSMG4 PSTPIP2 PTAFR PTBP3 PTK2B PTK7 PTMS PTP4A2 PTPN14 PTPN18 PTPRA PTPRC PTPRE PTTG1 PUM3 PUS7L PVR PWWP2A PXDN PXK PXN PYGL QDPR QSER1 RAB10 RAB11FIP4 RAB12 RAB22A RAB23 RAB27A RAB29 RAB31 RAB6A RAB8B RABL2B RAC1 RAC2 RAD23A RALA RALGDS RAP1A RAP1B RAP2B RARA RASSF3 RB1 RBBP5 RBFOX2 RBL2 RBM28 RBM3 RBPJ RBPMS RBSN RCAN1 RECK RECQL REL RELA RERE RESF1 RETREG1 REV3L RFFL RFLNB RFNG RGL1 RGS2 RHOC RHOQ RHOU RIC8A RIGI RILPL1 RILPL2 RIOK3 RIPK1 RMDN1 RNASE1 RNASEH2B RNASET2 RND3 RNF126 RNF130 RNF144B RNF149 RNF168 RNF187 RNF19A RNF24 RNF41 RNPEPL1 ROCK1 ROCK2 RPF2 RPGR RPL32 RPL36A RPL39 RPRD1B RPRD2 RPS27L RPS6KA3 RPS6KA4 RPUSD4 RRAS RREB1 RRP15 RRP1B RRP8 RSBN1L RSL1D1 RSPH3 RTCA RTL8C RTRAF RUFY3 RUSC1 S100A10 S100A11 S100A12 S100A13 S100A16 S100A4 S100PBP S1PR2 SAMD1 SAMD4A SAMHD1 SAMSN1 SAMTOR SAP30L SBF1 SBF2 SBNO2 SCAMP1 SCARA3 SCD SDC2 SDC4 SDCCAG8 SDHAF2 SEC14L1 SEC22C SELENOM SELENOW SELL SEMA4D SENP3 SENP7 SERPINH1 SESTD1 SETD2 SETX SF3B3 SFT2D2 SGK1 SGK3 SGSM2 SH2B1 SH2D3A SH3BGRL SH3BGRL3 SH3D19 SH3GL1 SH3GLB1 SH3RF1 SHC1 SHISA5 SHOC2 SHPRH SHROOM3 SHTN1 SIGIRR SIK2 SIRPA SKAP2 SKI SLA SLC10A7 SLC11A1 SLC12A2 SLC12A6 SLC15A4 SLC16A10 SLC1A5 SLC22A3 SLC24A1 SLC25A24 SLC29A1 SLC2A3 SLC2A4RG SLC35A3 SLC35B2 SLC35B4 SLC35C1 SLC35D1 SLC35E3 SLC37A3 SLC39A10 SLC39A14 SLC5A3 SLC66A2 SLC66A3 SLC75A1 SLC7A6 SLC7A7 SLC8A1 SLF2 SLIT2 SLMAP SMAD3 SMAP2 SMARCA2 SMC2 SMC4 SMC6 SMCR8 SMG6 SMIM10L1 SMIM14 SMIM29 SMIM3 SMURF2 SNAPC1 SNF8 SNRPA SNTB2 SNUPN SNX1 SNX14 SNX5 SOAT1 SOCS1 SOCS3 SOD2 SOD3 SORBS2 SORL1 SOX13 SP100 SP110 SPAG9 SPARC SPATS2L SPIN4 SPP1 SPRED1 SPRING1 SPRY2 SPTAN1 SPTBN1 SPTLC2 SQLE SRFBP1 SRGAP1 SRGN SRM SRPX SRSF8 SS18L2 SSBP3 SSH1 SSH2 SSPN ST3GAL2 ST8SIA4 STAB1 STARD3NL STAT2 STAT3 STAT6 STC2 STK11 STK17B STK25 STK35 STK38L STX4 STX6 STXBP5 STYX SUCLG2 SUGP2 SUGT1 SUN1 SUSD6 SVIL SVIP SYK SYNE1 SYNE3 SYNPO2 SYTL2 TAB2 TACC3 TACSTD2 TADA2A TAF6 TAGLN TAGLN2 TAMM41 TAP1 TARS2 TASOR TASOR2 TATDN2 TBC1D13 TBC1D14 TBC1D22B TCAF2 TCEA2 TCEAL1 TCEAL4 TCF20 TCF3 TCIM TEAD1 TECPR2 TES TET2 TET3 TFCP2 TFDP1 TFE3 TGFBI TGFBR2 TGIF1 THBS1 THBS3 THOC5 THRB TIAM1 TIMM9 TIMP1 TLE4 TLK2 TLN1 TLNRD1 TLR4 TM4SF1 TM7SF3 TMA7 TMC6 TMCC1 TMED2 TMED8 TMEM120A TMEM127 TMEM129 TMEM165 TMEM176B TMEM192 TMEM205 TMEM219 TMEM222 TMEM245 TMEM250 TMEM45A TMEM50B TMEM51 TMEM63A TMEM9 TMOD3 TMPO TMT1A TMTC2 TMX3 TNFAIP2 TNFAIP3 TNFRSF1A TNFRSF1B TNFRSF21 TNFSF13B TNIP1 TNPO3 TNRC6B TNS1 TOM1L2 TOMM20 TP53BP2 TP53I11 TP53I3 TPD52L2 TPGS2 TPM4 TPRG1L TRABD TRAF7 TRAPPC2L TRIB1 TRIM14 TRIM29 TRIM35 TRIO TRIQK TRMT10B TRUB2 TSC22D3 TSC22D4 TSKU TSLIG1 TSN TSPAN14 TSPAN6 TSPO TTC19 TTC3 TTC7A TTF2 TTL TTPAL TTYH3 TUBA1A TUBA1C TUBB TUBB2A TUBB6 TUBGCP2 TUBGCP3 TWF2 TXNIP TYK2 TYMP TYROBP TYW3 UACA UBALD2 UBAP2L UBE2D1 UBE2E1 UBE2E2 UBE2H UBE2L6 UBL3 UBP1 UBR2 UBTD2 UBXN2A UBXN2B UGCG UGDH UGP2 UIMC1 ULK3 UNC119 UNG URB1 USP10 USP12 USP22 USP24 UTP20 UTP23 UTRN VARS2 VASN VASP VAT1 VCAM1 VCAN VCL VEGFA VIM VKORC1 VLDLR VMP1 VPS13A VPS13B VPS28 VPS37C VPS41 VRK1 VRK2 VSIG10 VSIG4 WARS1 WAS WASHC4 WBP1L WDR1 WDR3 WDR44 WDR46 WDR73 WDR74 WDR75 WDTC1 WIPF1 WIPI2 WIZ WNT2 WNT5A WSB2 WWC2 XAF1 XIAP XPOT XRCC1 XYLT1 YAP1 YARS1 YEATS2 YPEL2 YPEL3 YWHAH YWHAQ ZBED11 ZBTB20 ZBTB33 ZBTB4 ZC3H7B ZC3HAV1 ZCCHC24 ZCCHC7 ZDHHC3 ZDHHC9 ZEB2 ZFHX3 ZFP36 ZFP36L1 ZFP36L2 ZFTA ZMAT3 ZMIZ1 ZMIZ2 ZMYM2 ZMYND8 ZNF100 ZNF101 ZNF121 ZNF185 ZNF267 ZNF276 ZNF37A ZNF384 ZNF395 ZNF428 ZNF430 ZNF431 ZNF44 ZNF462 ZNF486 ZNF557 ZNF581 ZNF592 ZNF626 ZNF639 ZNF704 ZNF770 ZNF827 ZPR1 ZRSR2 ZSWIM6 ZYG11B ZYX
Column: 13148_2021_1153_MOESM8_ESM.xlsx-Table_S5-Unnamed_4

Genes (60): ASAP2 ASCC1 BASP1 BHLHE41 C6orf62 CCND2 CDH11 COL17A1 COL1A2 CSNK1E CST6 CTSC DNAJB4 DYNC2I1 ENPP1 FBLN5 FCER1G FLNB FOLR2 FRMD4A HMOX1 ISG15 JUNB LHFPL2 LRRC32 MAF MIIP MKNK1 MYOF NCOR2 NME4 NPL P4HA1 PLEC PLEKHA2 PLOD2 PPP1R15A PRKAB2 PRKCB PRKD3 RAC1 RNF126 RNF19A SH2D3A SH3BGRL SH3GL1 SLC22A3 SLC2A3 SPP1 STC2 TLE4 TMEM45A TMT1A TRIM14 VEGFA ZEB2 ZMAT3 ZMIZ1 ZMYND8 ZNF185
Column: 13148_2021_1153_MOESM10_ESM.xlsx-Table_S7-Table_S7_Genes_from_turqoise_module_overlapping_with_differential_expressed_genes_in_Uitert_et_al; 13148_2021_1153_MOESM10_ESM.xlsx-Table_S7-Unnamed_1
Caption: Uitert et al. [41] overlapped with genes in the turquoise module (see Additional file **10**)  Additional file 10: Table S7. Genes from turquoise module overlapping with differential expressed genes in Uitert et al

Paper: PMC8393766
